Gene lists read by software from the paper's tables and supplementary files (Rummagene). Names were converted to human gene symbols, whatever the organism studied; row order is not kept.

Genes (10): RASSF8, NFKBIA, CD99L2, BCL7B, ATF3, SRPRB, TMEM245, RAB31, ZDHHC20, MESP1
Column: 41420_2025_Article_2603.nxml-Table_1-Gene

Paper: PMC12229608
